Paper: PMC3268866
Gene lists read by software from the paper's tables and supplementary files (Rummagene). Names were converted to human gene symbols, whatever the organism studied; row order is not kept.

Column: v1.xml-Table_1-Gene_region
Genes (11): BANK1 CTLA4 FCGR2A IRF5 ITGAM MBL2 PDCD1 PTPN22 PXK STAT4 TNFSF4

Column: v1.xml-Table_2-Gene
Genes (5): CTLA4 IL21 IRF5 ITGAM PDCD1
